Gene lists read by software from the paper's tables and supplementary files (Rummagene). Names were converted to human gene symbols, whatever the organism studied; row order is not kept.

Genes (9): CCL2, CCL7, CXCL1, CXCL5, HGF, IGFBP3, IL6, MIF, VEGFA
Column: ppat.1013184.s008.docx-9-Unnamed_0

Genes (8): BSG, CCL5, CXCL10, CXCL11, FGF19, IL1RN, MIF, VEGFA
Column: ppat.1013184.s008.docx-15-Unnamed_0

Genes (6): BSG, CXCL10, CXCL5, FGF19, FGF7, MIF
Column: ppat.1013184.s008.docx-16-Unnamed_0

Paper: PMC12101768
